Paper: PMC2966517
Gene lists read by software from the paper's tables and supplementary files (Rummagene). Names were converted to human gene symbols, whatever the organism studied; row order is not kept.

Column: v1.xml-Table_1-Gene_Name
Genes (11): MT-CO2, CD86, EIF2AK2, TLR3, CD80, PTGES, IRF3, IRF7, RIPK2, CXCL10, IL6

Column: v1.xml-Table_3-Gene_Name
Genes (11): MAPK11, MAP2K3, TRAF6, CD14, IRF3, TLR4, TICAM1, MAP3K1, TIRAP, IRAK4, TBK1
